Paper: PMC4704489
Source: Rummagene, which extracts columns of genes from supplementary tables. Genes are given as human symbols even where the study used another organism, and not in the table's order.

Column: MSB-11-845-s018.xlsx-SourceDataFig3A-gene_name; MSB-11-845-s018.xlsx-SourceDataFig3B-gene_name; MSB-11-845-s018.xlsx-SourceDataFig3C-F-gene_name; MSB-11-845-s012.xlsx-EV9_hESC_RNA-seq_data-Expanded_View_Table_9_Human_embryonic_stem-cell_RNA-seq_processed_data
Caption: Source Data for Figure 3  Click here for additional data file
Genes (33): ACOT9, ADD1, ADD3, CASK, CHST9, ENAH, EXOC1, FERMT2, FN1, GOLGA4, INF2, ITGA6, LRIF1, LRRFIP2, LTAP1, MAP3K4, MAP4K4, MARK2, MYO18A, NDEL1, NNAT, NRXN1, NUMB, PALM, PLOD2, PPHLN1, SCARB1, STIM2, STX2, TBC1D23, TTC8, VPS29, ZFYVE21

Column: MSB-11-845-s009.xlsx-EV6_BR_RT-qPCR_raw_data-Unnamed_3; MSB-11-845-s007.xlsx-EV4_SC_RT-qPCR_raw_data-Unnamed_3
Caption: allowing a conservative estimate of the technical variance (see Materials and Methods for details, **Tables EV6**)  Table EV6  Click here for additional data file
Genes (48): ADAM22, AIF1L, ANKRD17, ATF2, BCL2A1, BCOR, BTG3, CACNA2D2, COMMD6, COPE, CSNK1G3, DNAJC21, ELAC2, FGGY, G3BP2, GAPDH, GATD3, GUCY1A2, HNRNPD, KIF16B, NARF, NCKAP1, NF1, NPC1, NPTN, PCBP2, PLAT, PPP3CA, PPP3CB, PSMG4, PUF60, RAPGEF6, RBFOX2, RNF4, RPL29, RPS13, SMAD2, SS18, SUGT1, TCERG1, TERT, TKT, ZDHHC7, ZMYND11, ZNF207, ZNF211, ZNF772, ZNF778

Column: MSB-11-845-s013.xlsx-EV10_RT-qPCR_calibration-Unnamed_1; MSB-11-845-s014.xlsx-EV11_primers_RT-qPCR_assay-Unnamed_1
Caption: et al, 2004; Wu et al, 2009. This was further verified by RT–qPCR experiments (**Table EV10**)  Table EV10  Click here for additional data file
Genes (44): ADAM22, AIF1L, ANKRD17, ATF2, BCL2A1, BCOR, BTG3, CACNA2D2, COMMD6, COPE, CSNK1G3, DNAJC21, ELAC2, FGGY, G3BP2, GATD3, GUCY1A2, HNRNPD, KIF16B, NARF, NCKAP1, NF1, NPTN, PCBP2, PLAT, PPP3CA, PPP3CB, PSMG4, PUF60, RAPGEF6, RBFOX2, RNF4, SMAD2, SS18, SUGT1, TCERG1, TERT, TKT, ZDHHC7, ZMYND11, ZNF207, ZNF211, ZNF772, ZNF778

Column: MSB-11-845-s010.xlsx-EV7_BR_RT-qPCR_processed_data-Expanded_View_Table_7_Bulk_RNA_RT-qPCR_processed_data
Caption: estimate of the technical variance (see Materials and Methods for details, Tables EV6 and **EV7**)  Table EV7  Click here for additional data file
Genes (41): ADAM22, ANKRD17, ATF2, BCOR, BTG3, CACNA2D2, COMMD6, COPE, CSNK1G3, DNAJC21, ELAC2, G3BP2, GATD3, GUCY1A2, HNRNPD, KIF16B, NARF, NCKAP1, NF1, NPTN, PCBP2, PLAT, PPP3CA, PPP3CB, PSMG4, PUF60, RAPGEF6, RBFOX2, RNF4, SMAD2, SS18, SUGT1, TCERG1, TERT, TKT, ZDHHC7, ZMYND11, ZNF207, ZNF211, ZNF772, ZNF778

Column: MSB-11-845-s008.xlsx-EV5_SC_RT-qPCR_processed_data-Unnamed_1; MSB-11-845-s017.xlsx-SourceDataFig2A-gene_name; MSB-11-845-s017.xlsx-SourceDataFig2B-gene_name; MSB-11-845-s017.xlsx-SourceDataFig2C-F-gene_name
Caption: each of the three cell types, using single‐cell microfluidic multiplex RT–qPCR (Tables EV4 and **EV5**)  Table EV5  Click here for additional data file
Genes (41): ADAM22, ANKRD17, ATF2, BCL2A1, BCOR, BTG3, COMMD6, COPE, CSNK1G3, DNAJC21, ELAC2, FGGY, G3BP2, GATD3, HNRNPD, KIF16B, NARF, NCKAP1, NF1, NPTN, PCBP2, PLAT, PPP3CA, PPP3CB, PSMG4, PUF60, RAPGEF6, RBFOX2, RNF4, SMAD2, SS18, SUGT1, TCERG1, TERT, TKT, ZDHHC7, ZMYND11, ZNF207, ZNF211, ZNF772, ZNF778

Column: MSB-11-845-s004.xlsx-EV1_refseq_cassette_exons-Unnamed_1
Caption: cassette type of alternative exons and compiled a dataset of all human cassette exons (**Table EV1**)  Table EV1  Click here for additional data file
Genes (2222): A1CF, AAAS, AADACL3, ABCB4, ABCC11, ABCF1, ABCG1, ABI1, ABLIM1, ABLIM2, ACAA1, ACACA, ACAN, ACE, ACIN1, ACLY, ACOT13, ACOT9, ACOX3, ACSL3, ACSM2B, ACSS2, ACTG2, ACTR2, ACVR1B, ACVR1C, ACYP1, ADAM15, ADAM22, ADAM29, ADAM8, ADAMDEC1, ADARB1, ADCK1, ADCY10, ADD1, ADD2, ADD3, ADGRE1, ADGRE2, ADGRG2, ADGRG6, ADGRL1, ADIPOQ, ADK, ADNP, ADORA1, ADSL, ADTRP, AFAP1, AFAP1L1, AFDN, AFF2, AFF3, AFTPH, AGAP1, AGFG1, AGL, AGO2, AGO3, AGPAT2, AGTR1, AGTRAP, AHI1, AIF1L, AIFM3, AKAP14, AKAP7, AKIP1, AKIRIN1, AKR1A1, AKR1C2, AKR1D1, ALAS1, ALAS2, ALCAM, ALDH1A2, ALDH2, ALDH5A1, ALDH8A1, ALG13, ALG8, ALKBH2, ALOX5, ALPL, AMACR, AMPD1, AMPD3, AMPH, AMT, ANAPC11, ANAPC16, ANGPT2, ANGPTL4, ANK1, ANK2, ANK3, ANKEF1, ANKMY1, ANKRD12, ANKRD17, ANKRD50, ANKRD53, ANKRD6, ANKRD65, ANO10, ANO6, ANP32E, ANXA13, ANXA2, ANXA7, AOAH, AP1AR, AP1B1, AP1M1, AP2B1, AP2S1, AP3M1, AP4S1, APAF1, APBA2, APBB2, APC, APH1B, APLP2, APOL1, APOL3, APP, APTX, ARAP1, ARB2A, ARCN1, ARFGAP1, ARFGAP3, ARFIP1, ARHGAP19, ARHGAP20, ARHGAP4, ARHGAP9, ARHGEF10L, ARHGEF11, ARHGEF12, ARHGEF28, ARHGEF7, ARID1B, ARID4B, ARK2N, ARL13B, ARL2, ARMC10, ARMC6, ARMC8, ARMCX5, ARNT, ARRB1, ART3, ARTN, ASAH1, ASAP1, ASAP2, ASB10, ASCC1, ASCC2, ASH2L, ASMTL, ASPH, ASPM, ASPSCR1, ASS1, ATF2, ATF7IP2, ATG10, ATG13, ATG16L1, ATG7, ATG9A, ATP11C, ATP2A1, ATP2B1, ATP2B3, ATP2C1, ATP5F1C, ATP5MF, ATP5MJ, ATP5PD, ATP6V0A1, ATP6V0A4, ATP6V1C2, ATP6V1E1, ATP6V1G3, ATP6V1H, ATP7B, ATP8A1, ATPAF1, ATRX, ATXN1, ATXN10, ATXN7, AURKA, AURKB, AUTS2, AXIN1, AXL, AZIN1, B3GALNT1, B4GALT4, BAALC, BABAM2, BAG4, BAG6, BAIAP2, BANF2, BANP, BBIP1, BBS4, BBX, BCAP29, BCAR1, BCAS3, BCAS4, BCAT1, BCL11B, BCL2A1, BCL2L11, BCL6, BCL7B, BCLAF1, BCOR, BCR, BDH1, BDNF, BEST1, BEX4, BHMT2, BIN1, BIRC5, BLNK, BLOC1S5, BLVRA, BMAL1, BMAL2, BNIP1, BOD1, BOLA3, BPGM, BPIFA3, BRCA1, BRCC3, BRD2, BRD8, BSG, BTBD1, BTBD9, BTF3L4, BTG3, BTLA, BTNL8, C14orf93, C16orf46, C1orf116, CA1, CA12, CABIN1, CACFD1, CACNA1C, CACNA1D, CACNA1E, CACNA1G, CACNA1H, CACNA1I, CACNA2D2, CACNB4, CACNG6, CADM1, CADM2, CADPS, CADPS2, CAGE1, CALCOCO1, CALCOCO2, CALCR, CALML4, CALU, CAMK2A, CAMK2B, CAMK2D, CAMK2G, CAMKK2, CAMTA2, CAPN3, CAPN9, CARD16, CARD8, CARF, CARS1, CASK, CASP1, CASP10, CASP3, CASP8, CAST, CATSPERE, CATSPERT, CBFA2T2, CBFA2T3, CBLC, CBY1, CC2D2A, CC2D2B, CCDC110, CCDC169, CCDC178, CCDC33, CCDC43, CCDC50, CCDC77, CCDC88A, CCL14, CCN4, CCNB1IP1, CCNYL1, CCP110, CCR3, CCR9, CCT4, CCT6A, CCT6B, CCT7, CD109, CD200, CD200R1, CD200R1L, CD300A, CD300LG, CD3D, CD40, CD44, CD46, CD55, CD6, CD74, CD84, CD8A, CD8B, CD96, CD99, CD99L2, CDC14B, CDC25A, CDC25C, CDC42, CDC42BPA, CDC42SE1, CDC42SE2, CDC45, CDC50A, CDCA7, CDCA7L, CDH13, CDH23, CDH24, CDK2, CDKN2A, CEACAM1, CEACAM20, CELF3, CELF4, CEMIP2, CENPA, CENPL, CENPM, CEP120, CEP152, CEP170B, CEP41, CEP43, CEP57, CEP63, CEP78, CEP83, CERKL, CERS6, CERT1, CES5A, CFAP263, CFAP299, CFAP65, CFHR3, CGGBP1, CGNL1, CHAT, CHCHD4, CHD1L, CHEK2, CHIA, CHID1, CHIT1, CHKA, CHL1, CHMP1A, CHMP2B, CHMP5, CHODL, CHORDC1, CHRFAM7A, CHRM2, CHRNA1, CHRNA6, CHRNB4, CHRND, CHST9, CIAO2A, CILK1, CISH, CIT, CITED1, CKAP5, CKMT2, CLASP1, CLASP2, CLCN3, CLCN7, CLCNKA, CLDN12, CLDN14, CLEC17A, CLEC1B, CLEC4C, CLEC7A, CLGN, CLIP1, CLIP2, CLPB, CLSPN, CLSTN1, CLTB, CLTCL1, CLXN, CMPK1, CMTM7, CNBD2, CNGA3, CNKSR2, CNNM2, CNNM3, CNOT10, CNOT4, CNR1, CNTN1, CNTN5, CNTNAP4, COG4, COG5, COL11A2, COL13A1, COL25A1, COL2A1, COL6A3, COL8A1, COLEC11, COLQ, COMMD6, COMMD9, COP1, COPE, COPS4, COPS8, CORO1A, CPA4, CPEB2, CPPED1, CPT1B, CRAT, CRB1, CRCP, CREB1, CREBBP, CRELD1, CREM, CRHR1, CRHR2, CRISP1, CRISP2, CROT, CRPPA, CRTC1, CRYZ, CSAG1, CSDE1, CSF2RA, CSMD3, CSN1S1, CSNK1A1, CSNK1D, CSNK1G3, CSNK2A1, CST11, CTDP1, CTDSPL, CTH, CTIF, CTLA4, CTNNA2, CTNNBIP1, CTNND1, CTSS, CTTN, CUX1, CYB561A3, CYB5A, CYLD, CYP19A1, CYP2C18, CYRIB, DAB2, DAGLB, DAP3, DAZ2, DAZAP1, DCAF4, DCAF6, DCHS2, DCLK1, DCLK2, DCLRE1C, DCP2, DCTN1, DCTN4, DCUN1D4, DDHD1, DDO, DDR1, DDR2, DDX11, DDX3X, DDX42, DDX47, DDX56, DEK, DENND2B, DENND2C, DENND4A, DEPDC1B, DEPDC5, DET1, DGAT2, DGCR2, DGCR8, DGKG, DGKH, DGKZ, DGLUCY, DHRS9, DHX30, DHX33, DHX35, DIABLO, DIAPH1, DIAPH3, DIP2A, DISC1, DLG1, DLG2, DLGAP1, DMAC2, DMAC2L, DMBT1, DMD, DMTF1, DNAAF2, DNAAF4, DNAI7, DNAJA3, DNAJC21, DNAJC27, DNAJC6, DNAL1, DNASE1L3, DNM1, DNM1L, DNM2, DNM3, DNMT3B, DOCK8, DOLPP1, DPH3, DPP3, DPP8, DROSHA, DSTN, DSTYK, DTNA, DTNB, DTWD1, DTX2, DUOX1, DUSP10, DUSP19, DUSP6, DYNC1I1, DYNC2H1, DYRK2, DYRK3, DYSF, DZIP1, ECD, ECHDC1, ECT2, EDA, EDC3, EDRF1, EEF1AKMT3, EEF2KMT, EFEMP1, EFS, EGF, EHBP1, EI24, EIF2AK2, EIF2B3, EIF4G1, EIF4G3, ELAC2, ELAPOR2, ELAVL2, ELK1, ELMOD1, ELN, ELOVL5, ELOVL7, ELP2, EMC10, EMC8, EMCN, EML1, EMX2, ENAH, ENDOU, ENDOV, ENOSF1, ENOX2, ENPP2, ENSA, ENTPD1, ENTPD6, ENTR1, EPB41, EPB41L1, EPB41L5, EPCIP, EPHA5, EPHA6, EPN1, EPN2, EPSTI1, ERBB4, ERBIN, ERC1, ERCC1, ERGIC3, ERLEC1, ERP29, ESM1, ESRP1, ESRRG, ETFA, ETV1, ETV7, EVI2A, EWSR1, EXOC1, EXOG, EXOSC10, EXOSC3, EYA1, EYA4, EZH2, F3, F7, FAIM, FAM107A, FAM111B, FAM124A, FAM124B, FAM133B, FAM135A, FAM13A, FAM13B, FAM13C, FAM161A, FAM170A, FAM184A, FAM193A, FAM204A, FAM20A, FAM221A, FAM222B, FAM3A, FAM3B, FAM76A, FANCB, FANCI, FAS, FBH1, FBLN2, FBLN7, FBXL13, FBXL20, FBXO16, FBXO25, FBXO28, FBXW11, FBXW12, FCAMR, FCAR, FCGR2B, FCHO1, FCHO2, FCN2, FCN3, FCRL1, FCRLA, FERMT2, FES, FEZ2, FFAR4, FGF13, FGF5, FGFR1, FGFR2, FGGY, FHL1, FHL2, FHL5, FIP1L1, FKBP1A, FKTN, FLNB, FLNC, FLRT3, FMNL3, FMO5, FMR1, FN1, FNIP1, FOLH1, FOLR1, FOXJ3, FOXM1, FOXN3, FOXP2, FRS2, FSD1L, FSHR, FSTL5, FUT6, FXR1, FXYD3, FYB1, FYN, FZD3, G3BP2, G6PC2, GAB1, GABBR1, GABPB1, GABRB2, GABRG2, GAGE1, GALP, GANAB, GAP43, GATD3, GCK, GCNT1, GDA, GDI2, GDPD2, GEMIN2, GFI1B, GFRA1, GFRA2, GGA3, GGCX, GGT5, GIGYF2, GIT2, GK, GKAP1, GLB1, GLG1, GLRA2, GLRA3, GLT8D1, GNE, GNLY, GOLGA4, GOLM2, GOPC, GP6, GPBP1, GPC3, GPHN, GPHRA, GPM6B, GPN1, GPR107, GPR155, GPR18, GPR63, GPX5, GRAMD1A, GRAMD2B, GRB10, GRB2, GRIA1, GRIK2, GRIN1, GRK4, GRM1, GRM4, GRM5, GRM7, GSG1, GSK3B, GSN, GSTK1, GSTO2, GSTZ1, GTF2H1, GTF2I, GTF3C2, GTPBP8, GUCY1A2, GUK1, GXYLT1, GYG1, GYPC, GYS1, HADH, HAO2, HAP1, HARS1, HAUS2, HAUS4, HBS1L, HCK, HDAC9, HDLBP, HEATR4, HEMK2, HERC4, HERC6, HHAT, HIBCH, HIF1A, HIF3A, HINFP, HIVEP3, HJV, HK1, HMGCLL1, HMGCS1, HMGCS2, HMOX2, HNRNPA1, HNRNPA1L2, HNRNPAB, HNRNPC, HNRNPD, HNRNPDL, HNRNPR, HOATZ, HOMER3, HOPX, HORMAD1, HPCAL1, HPGD, HPS5, HPSE, HPSE2, HR, HRH4, HSD11B1L, HSD17B13, HSD17B4, HSF2, HTR2A, HTR2C, HTR3E, HTR4, HTR7, HVCN1, HYPK, ICA1L, IFI16, IFT122, IFT46, IFT56, IGF2BP2, IGLL1, IGLL5, IGSF3, IKBKE, IKBKG, IL12RB2, IL15, IL15RA, IL17RC, IL18, IL1RAP, IL1RN, IL22RA2, IL24, IL31RA, IL33, IL4, IL4R, IL5RA, IL6R, IL6ST, ILRUN, IMPA1, INCA1, INCENP, INF2, ING4, INPP1, INPP4A, INPP4B, INPP5K, INSIG1, INSL3, INSR, INTS12, INTS7, INTS9, IP6K3, IQCE, IQSEC2, IQSEC3, IRAG1, IRAK3, IRAK4, ISM2, ISY1, ITCH, ITGA3, ITGA6, ITGB1, ITGB3BP, ITGB4, ITM2A, ITM2C, ITPR1, ITPRID2, ITSN2, IVD, JAM3, JPT1, KARS1, KAT7, KATNA1, KBTBD3, KCNAB2, KCND3, KCNH7, KCNIP1, KCNK17, KCNMA1, KCNQ2, KCNQ4, KCNRG, KDELR2, KDM1A, KDM2B, KDM5D, KIAA0232, KIAA0319, KIAA0586, KIAA1217, KIF13A, KIF16B, KIF1A, KIF21A, KIF21B, KIF22, KIF23, KIF25, KIF2A, KIFAP3, KIFC3, KIR3DL2, KITLG, KIZ, KLF8, KLHDC4, KLHL2, KLK12, KLRC1, KNL1, KNSTRN, KRAS, KRIT1, KRT13, KRT72, KTN1, KYNU, L1CAM, L3MBTL3, LAIR1, LAIR2, LAMA2, LAMA3, LAMTOR2, LANCL3, LARGE1, LARP4, LAS1L, LAYN, LDB2, LDB3, LDHA, LDLRAD4, LEF1, LGALS12, LGALS14, LGALS9, LGMN, LHPP, LHX6, LIAS, LIF, LIMCH1, LINGO2, LIPF, LIPT1, LITAF, LMAN2L, LMLN, LMNTD1, LMO7, LONRF3, LOXHD1, LPAR1, LPAR6, LPIN1, LPP, LRBA, LRCH1, LRCH2, LRIF1, LRP12, LRP8, LRR1, LRRC15, LRRC17, LRRC23, LRRC27, LRRC34, LRRC42, LRRC49, LRRC4C, LRRC61, LRRFIP1, LRRFIP2, LRRN3, LRSAM1, LRTOMT, LSM14A, LSR, LTA4H, LTAP1, LTBP1, LUZP1, LY9, LYRM1, LYRM4, MACROD2, MADCAM1, MADD, MAEA, MAG, MAGED1, MAGED4B, MAGI1, MALT1, MAMLD1, MANBAL, MAP2, MAP2K5, MAP3K19, MAP3K3, MAP3K4, MAP3K7, MAP3K8, MAP4K1, MAP4K4, MAP7D2, MAP7D3, MAPDA, MAPKAP1, MAPKBP1, MAPT, MARCHF2, MARCHF8, MARK2, MARVELD2, MASTL, MATCAP2, MATR3, MAX, MBNL1, MBNL3, MBOAT7, MBP, MCAT, MCF2, MCOLN3, MCPH1, MDH1, MDM4, MECOM, MECP2, MED23, MED24, MED27, MEF2A, MEF2C, MEGF10, MEIS2, MELK, MEMO1, MEST, METTL15, METTL25B, MFN2, MFSD12, MGA, MGLL, MGRN1, MIA2, MICAL1, MICOS10, MID1, MIMS1, MIPOL1, MKI67, MKNK1, MLF1, MLH1, MLH3, MLLT10, MLPH, MLX, MNAT1, MOB1B, MOG, MON1A, MORF4L1, MPDZ, MPND, MPP1, MPPE1, MPRIP, MPST, MPV17L, MPZL1, MRE11, MRO, MROH1, MROH8, MRPL10, MRPL22, MRPL33, MRPL39, MRPL47, MRPL52, MRPS11, MRPS35, MRRF, MS4A13, MS4A14, MS4A3, MS4A4A, MS4A7, MSMB, MSMO1, MSR1, MSRA, MSRB3, MTFP1, MTFR1, MTIF2, MTMR14, MTMR2, MTMR3, MTNAP1, MTRES1, MTRF1L, MTX3, MUC15, MUSK, MX1, MXD1, MXI1, MXRA7, MYB, MYBL1, MYBPC1, MYH10, MYH11, MYH14, MYL9, MYLK, MYNN, MYO18A, MYO3B, MYO5A, MYOCD, MYOF, MYOM1, MYPN, NAA16, NAA20, NAE1, NARF, NAV2, NCALD, NCAM1, NCF2, NCK2, NCKAP1, NCOA4, NCOA7, NCOR2, NCR2, NDEL1, NDRG3, NDRG4, NDUFAF7, NDUFV3, NECAP2, NEDD4L, NEK1, NEK11, NEK4, NELL1, NEO1, NEU4, NEXN, NF1, NFASC, NFAT5, NFATC2, NFATC3, NFE2, NFIA, NFIC, NFS1, NFU1, NFYA, NFYC, NGLY1, NHLRC3, NHP2, NHS, NHSL1, NIF3L1, NIN, NIP7, NIPA2, NIPAL4, NIPSNAP2, NLGN3, NLRP1, NLRP12, NLRP2, NLRP3, NLRP7, NME1, NNAT, NOL10, NOL4, NONO, NOP2, NOS1, NOX1, NOX4, NPAS3, NPC1L1, NPFFR2, NPL, NPM1, NPNT, NPRL3, NPTN, NR1H4, NR1I3, NR3C2, NR4A1, NR5A2, NRAP, NRCAM, NRG1, NRG3, NRXN1, NRXN2, NRXN3, NSD2, NSDHL, NSFL1C, NSL1, NSMF, NSRP1, NSUN2, NT5C2, NT5E, NTM, NTRK2, NTRK3, NUDT22, NUDT9, NUMB, NUP50, NUP58, NUP98, NUSAP1, NVL, OASL, OAT, OCIAD1, OCIAD2, OCRL, ODAPH, ODF2, ODF2L, ODR4, OGA, OGDHL, OGFOD3, OLA1, OLAH, OPA1, OPALIN, OPN4, ORAI2, ORC3, OS9, OSBPL10, OSBPL3, OSBPL5, OSBPL6, OSBPL9, OTOF, P2RX5, P4HA1, PACRG, PACRGL, PACS2, PACSIN2, PAFAH1B2, PAICS, PAK1, PAK3, PAK5, PALLD, PALM, PAM, PAMR1, PANK1, PAOX, PAPSS2, PARD3, PARD3B, PARL, PARP8, PARVB, PAX2, PBX1, PC, PCBP2, PCBP3, PCCA, PCCB, PCDH15, PCDH19, PCDH9, PCLAF, PCMT1, PCSK1, PCYT2, PDCD4, PDE2A, PDE4DIP, PDE8A, PDE8B, PDE9A, PDGFA, PDHA1, PDIK1L, PDLIM3, PDLIM5, PDZK1, PELI3, PEMT, PEX26, PEX5, PEX5L, PFKP, PGAP2, PGPEP1L, PHACTR2, PHACTR3, PHF20L1, PHF7, PHF8, PHKA1, PHKB, PHKG1, PHLDB2, PHTF2, PHYHIP, PI4KB, PICALM, PID1, PIGF, PIGN, PIGT, PIGX, PILRA, PIMREG, PIP5K1A, PIP5K1C, PITPNC1, PITPNM3, PITRM1, PITX2, PKIA, PKIB, PKIG, PKP1, PKP2, PLA2G6, PLAG1, PLAGL1, PLAT, PLAUR, PLB1, PLBD2, PLCB1, PLCB4, PLCH1, PLD1, PLEKHA1, PLEKHA4, PLEKHA5, PLEKHB1, PLEKHO2, PLOD2, PLPPR4, PLTP, PLXNB3, PMFBP1, PML, PMS1, PNISR, PNPLA6, PNPLA8, POC1A, PODXL, POLDIP3, POLR1B, POLR3H, POM121, POMC, POSTN, POT1, POTEA, POU2F1, PPA2, PPARA, PPARD, PPARGC1B, PPFIA2, PPFIBP1, PPHLN1, PPIE, PPIL6, PPIP5K1, PPM1A, PPM1B, PPP1R12A, PPP1R12B, PPP1R14A, PPP1R14D, PPP1R16B, PPP1R17, PPP1R21, PPP1R8, PPP1R9A, PPP2R1B, PPP2R3A, PPP2R5C, PPP3CA, PPP3CB, PPP3CC, PPP4R3B, PPP6C, PPP6R2, PPP6R3, PRC1, PRCP, PRDM10, PRDM15, PRDM7, PRELID2, PRELID3B, PRG4, PRKAA1, PRKACB, PRKCD, PRKCQ, PRKN, PRMT2, PRMT3, PRMT7, PROK2, PROM1, PROSER1, PROZ, PRPSAP2, PRR3, PRR5, PRR7, PRRX1, PRSS3, PRSS35, PSAT1, PSG11, PSG4, PSG8, PSMB5, PSMD1, PSMG4, PTER, PTGES2, PTGFR, PTK2, PTK2B, PTP4A2, PTP4A3, PTPA, PTPN12, PTPN13, PTPN2, PTPN3, PTPRA, PTPRB, PTPRD, PTPRF, PTPRN2, PTPRO, PTPRS, PTPRT, PTPRU, PUDP, PUF60, PWWP2A, PXMP4, PYCARD, PYGL, PYHIN1, QPCTL, QRICH1, QTRT2, R3HCC1L, RAB11FIP1, RAB18, RAB28, RAB2A, RAB3GAP1, RAB43, RAB5B, RAB5C, RAB9A, RABEP1, RABEPK, RAC1, RAD17, RAD51, RAD51AP1, RAI14, RALGAPA1, RALYL, RANBP3, RANBP3L, RAP1A, RAP1GAP, RAP1GAP2, RAP1GDS1, RAPGEF6, RARG, RASA4, RASGRP1, RBBP6, RBBP8, RBCK1, RBFA, RBFOX1, RBFOX2, RBM10, RBM23, RBM38, RBMS3, RBPJ, RBPMS, RCCD1, RDH11, RDX, REPIN1, REPS1, RERE, RERG, RFC2, RFX2, RGL2, RGR, RGS13, RGS4, RGS8, RHBDD2, RHBG, RHOBTB1, RIC1, RIMS1, RIMS2, RIPOR2, RLIM, RMDN2, RNF13, RNF135, RNF14, RNF24, RNF4, RNF41, RNF8, ROBO1, RPAP3, RPGRIP1L, RPH3A, RPH3AL, RPLP1, RPN2, RPS6KC1, RRAGB, RRBP1, RSPH4A, RSPH9, RSPO1, RSPO4, RTCA, RTKN, RTN4, RUBCN, RUFY2, RUNDC3B, RUNX1T1, RUNX2, RWDD1, RXFP1, RXFP2, RYR1, RYR3, S100A4, SAE1, SAMD4A, SAMD9, SAP130, SAR1A, SAR1B, SATB1, SAXO6, SCAF4, SCAI, SCAMP3, SCAMP5, SCAPER, SCARB1, SCEL, SCFD1, SCG3, SCMH1, SCN5A, SCN8A, SCUBE2, SCYL3, SDHC, SEC24B, SEC61A2, SECISBP2L, SELENOF, SELENOP, SEM1, SEMA4A, SEMA6C, SEMA7A, SENP6, SENP7, SEPHS1, SEPTIN10, SEPTIN4, SERPINB2, SERPINB6, SERPINB7, SETDB2, SFI1, SFSWAP, SGCD, SGCE, SGSM1, SH2D3C, SH2D5, SH3GLB1, SH3YL1, SHBG, SHISA6, SHMT1, SHOX2, SIGLEC6, SIGLEC7, SIL1, SIRPG, SIRT1, SIRT5, SKA2, SKA3, SKP2, SLA, SLAIN1, SLAMF9, SLC12A2, SLC13A3, SLC13A5, SLC15A2, SLC16A4, SLC16A6, SLC18A1, SLC1A3, SLC1A4, SLC22A1, SLC24A2, SLC25A25, SLC25A26, SLC26A5, SLC27A2, SLC30A2, SLC30A5, SLC30A6, SLC35E2B, SLC36A3, SLC37A4, SLC38A11, SLC38A4, SLC38A9, SLC39A12, SLC39A6, SLC39A9, SLC3A2, SLC44A3, SLC46A1, SLC47A2, SLC4A10, SLC4A4, SLC4A5, SLC4A7, SLC5A11, SLC66A1, SLC66A2, SLC6A15, SLC6A20, SLC6A9, SLC7A6, SLC7A8, SLCO1C1, SLCO5A1, SMAD2, SMAD5, SMAD9, SMAP1, SMARCA1, SMARCA2, SMARCA4, SMARCC2, SMARCD1, SMC6, SMG7, SMIM8, SMOX, SMPD4, SMURF1, SNAP23, SNAP91, SNCA, SNCAIP, SNRK, SNRPD2, SNRPN, SNX14, SNX15, SNX16, SNX3, SNX7, SOCS4, SOD2, SORBS1, SORBS2, SOX30, SOX5, SOX6, SP100, SP110, SPAG6, SPAG9, SPAM1, SPARCL1, SPAST, SPATA22, SPATA7, SPATC1L, SPATS2L, SPDYA, SPECC1L, SPG21, SPHKAP, SPINT2, SPIRE1, SPMAP2, SPNS1, SPO11, SPOCK3, SPP1, SPRR3, SPRY4, SPRYD7, SPTAN1, SREBF1, SREK1, SRP54, SRP68, SRP9, SRPRA, SRPX, SRSF7, SS18, SSBP2, SSBP4, SSX2, ST3GAL3, ST6GAL1, ST6GALNAC4, ST7, ST7L, STARD8, STAU1, STAU2, STEAP3, STEAP4, STEEP1, STIM2, STK26, STOML1, STOML3, STON1, STPG1, STRADA, STRBP, STX2, STX3, STXBP1, SUCO, SUGCT, SUGT1, SUMF1, SUMF2, SUMO1, SUMO2, SUN1, SUOX, SUPT20H, SUPT3H, SUPT5H, SVIL, SVOPL, SYF2, SYK, SYN3, SYNCRIP, SYNE1, SYNE2, SYNJ1, SYNRG, SYT14, SYT7, SYTL5, SZRD1, TAC1, TACC2, TAF1A, TAGAP, TAPBP, TARS1, TAS1R1, TATDN3, TAX1BP1, TBC1D15, TBC1D17, TBC1D23, TBC1D24, TBC1D31, TBC1D5, TBC1D7, TBL1X, TBP, TBXAS1, TCEA1, TCEAL8, TCERG1, TCF20, TCF7L2, TCOF1, TCTN1, TDP1, TDRD5, TDRD6, TEAD2, TEAD4, TEDC1, TENM1, TERF1, TERT, TEX11, TEX14, TEX264, TFCP2, TFDP2, TFEC, TFIP11, TGFB2, TGFBR1, TGFBR2, TGM6, THAP1, THEMIS, THEMIS2, THSD1, TIMD4, TIMM17B, TINAGL1, TJAP1, TJP1, TKT, TLE2, TLK2, TLR4, TM2D3, TM6SF1, TMC5, TMED5, TMEM106B, TMEM116, TMEM126B, TMEM130, TMEM135, TMEM14B, TMEM176B, TMEM184B, TMEM185A, TMEM200A, TMEM214, TMEM25, TMEM255A, TMEM44, TMEM64, TMOD2, TMPRSS13, TMPRSS4, TMTC4, TNFRSF25, TNFSF13B, TNIK, TNIP3, TNNT1, TNNT2, TNNT3, TNPO3, TNRC6B, TNRC6C, TOM1L2, TOP1MT, TOR2A, TOX2, TP53BP2, TP53I3, TP53INP1, TP63, TP73, TPCN1, TPD52L1, TPD52L2, TPK1, TPO, TPPP3, TPTE, TPTE2, TRA2B, TRAF3, TRAPPC13, TRAPPC6B, TRIM13, TRIM26, TRIM3, TRIM4, TRIM55, TRIM69, TRMT2B, TRPC1, TRPC4, TRPC7, TRPM3, TRPM4, TRPV4, TRRAP, TSC1, TSC2, TSEN15, TSFM, TSGA10, TSN, TSTD1, TTC21A, TTC8, TTF1, TTN, TTPAL, TUBD1, TUBGCP2, TUFT1, TULP4, TUSC3, TWF1, TXN, TXNRD3, TYW3, UBAP1, UBE2D2, UBE2D3, UBE2G2, UBE2I, UBE2J2, UBE2K, UBE2W, UBE4B, UBOX5, UBP1, UBQLN1, UBTF, UEVLD, UGDH, UGT2A1, UGT3A2, UHMK1, UNC5B, UNC80, UNC93A, UPF3B, UPK3B, UQCC1, UQCRB, USB1, USH1C, USP14, USP15, USP16, USP2, USP3, USP33, USP8, UTP14A, VAMP7, VAPA, VAV1, VAV2, VCAM1, VCF1, VCL, VCPKMT, VDAC2, VDR, VEPH1, VHL, VIPAS39, VIT, VKORC1, VLDLR, VPS13D, VPS26A, VPS29, VPS37A, VPS41, VPS50, VPS53, VRK2, VRK3, VSIG1, VSIG4, VWA5A, WAC, WASF2, WASHC2C, WDCP, WDHD1, WDR17, WDR27, WDR35, WDR44, WDR7, WFDC10B, WNK1, WNK3, WT1, XG, XIRP2, XPR1, XRN1, YAF2, YAP1, YBX3, YIF1B, YIPF6, YJEFN3, YME1L1, YPEL5, YTHDC1, YWHAB, ZBBX, ZBP1, ZBTB20, ZBTB40, ZBTB43, ZDHHC13, ZDHHC15, ZDHHC7, ZEB2, ZFAND5, ZFAND6, ZFAT, ZFP62, ZFX, ZFYVE16, ZFYVE19, ZFYVE21, ZFYVE9, ZKSCAN3, ZMAT4, ZMAT5, ZMYM2, ZMYND11, ZMYND12, ZMYND8, ZNF107, ZNF112, ZNF146, ZNF155, ZNF16, ZNF182, ZNF185, ZNF2, ZNF207, ZNF211, ZNF222, ZNF260, ZNF268, ZNF274, ZNF317, ZNF331, ZNF384, ZNF385A, ZNF410, ZNF419, ZNF438, ZNF44, ZNF468, ZNF484, ZNF497, ZNF506, ZNF507, ZNF540, ZNF548, ZNF549, ZNF568, ZNF573, ZNF586, ZNF605, ZNF610, ZNF611, ZNF613, ZNF615, ZNF706, ZNF707, ZNF772, ZNF778, ZNF780A, ZNF805, ZNF816, ZNF821, ZNF85, ZNF92, ZNG1A, ZRANB2, ZSCAN30, ZSCAN9
